Gene lists read by software from the paper's tables and supplementary files (Rummagene). Names were converted to human gene symbols, whatever the organism studied; row order is not kept.

Genes (694): FBXO16, SERP1, TGM2, RFPL4A, RAP2A, TASP1, CYB5R4, DIRAS1, CABP1, LCA5L, MAP2, ANKS1A, CLDN11, ANKRD45, ABCG2, SLC25A4, BBS7, SAT1, PODXL, MBOAT2, KCNAB2, CEP19, EID3, CFAP96, SPANXB1, BBS9, GNG2, SERTAD2, CLDN10, PLTP, BMP2K, RFPL4AL1, MAPT, PADI2, TSPAN7, HDAC3, FXYD7, TCP11L2, MACIR, INAFM1, BCORL1, ORMDL2, FN1, TFRC, GRPR, DIRAS2, GARIN1B, CYP1A1, USP53, HEY2, ELAPOR1, GABRQ, CDS1, PRDX1, USP17L22, BAMBI, GDF11, ZNF215, IQUB, CD274, ADAMTS6, GDPD1, NRGN, OSTF1, SPCS3, PIM1, IER2, GALNT12, TMEM47, MSANTD4, EREG, TRMT9B, CLCN4, SLC37A1, BMAL1, CYRIA, RAB6B, SH3GL2, NMRK1, TPD52L1, EFHB, FAIM2, FAM241A, CD55, RND1, RORB, ANKRD20A1, RMND5A, CIMAP3, LARGE2, CDH6, ULK4, CBX4, PNP, MEGF9, GDAP1, SLC2A3, SLITRK1, ERMP1, ENPP2, SYT1, ENOX1, ENPP1, GPR19, TBC1D8B, DUSP6, IFT80, ALPL, SLN, MLF1, CNTN1, WDR17, PPP1R3C, CNNM4, ETNPPL, GRIA2, REEP6, DIPK2A, BICDL1, RGS9BP, MYO1D, PABIR3, TSPAN13, USP2, LUM, STK4, UBL3, TC2N, CCNA1, BCKDHB, LGALS14, IGSF8, PRKCG, RAB39B, ADGRV1, FLG, ATP1B2, GUCY1B1, DIS3, TXNIP, RAB29, LMCD1, SLC2A14, LIG4, WHRN, GNAI1, BMP6, HCFC1R1, ELMO1, PHOSPHO1, C1orf74, CLYBL, ODC1, PPAT, SGK3, HEXB, EPHA3, SLC26A7, RPGR, TMEM70, CBR1, SPATA12, NOL4, DPYD, SLC16A12, QSOX1, ABCD2, MICA, ZMAT4, PCLO, NXT2, MT1F, KCNH2, VGLL3, SLC12A2, TMEM60, TBPL1, GABRB1, TP53I11, DNM3, LEPROTL1, IL31RA, BIRC3, CA3, FEM1C, SYN1, MAK, DOCK4, STK38L, TDRKH, PCDH17, DMD, SLC17A7, GALNT10, TMEM205, RNF150, LRAT, ARRDC4, B3GNT2, SLC7A3, MMAA, SERTM1, LPCAT3, KCNT2, RAB3A, GLRX, GRAMD1C, CYFIP2, POLR2H, FOXP1, MLLT3, DCAF16, BASP1, TENT5C, BRS3, TRIB1, GLCE, PLEKHA5, NFIL3, BEX5, FAM117B, RGMA, FOXG1, RTBDN, PLPPR1, SYT11, SESN3, GABRA2, PROSER1, JPH1, ALAD, KDELR3, PAPSS1, HERC5, PELI1, SHQ1, CALHM5, CA13, GFRA3, ST6GALNAC3, MT1G, CYP2R1, PLAG1, PPP4R4, ADGRL2, B3GALT1, CCN2, EXTL2, FGD6, PCDH1, HBA2, EBF2, BMP4, RGL1, NPTN, VMP1, HPSE, NREP, MT1E, SSX2, IGSF11, CORO6, PTPN3, RAB3B, CFAP206, PLCL1, EHD3, XPR1, TMTC2, MPP7, DPM1, ARMC2, UGT3A2, EDEM2, TXNL4B, CBR4, CLN5, GPC3, NAP1L3, ADAMTS1, MFAP3L, TMEM45A, EXT1, FKBP14, SPANXD, NME7, SLC1A2, ENPP5, CHRM3, CALCRL, MT3, GBP5, IQCH, PIGF, DNAJC1, SLC7A8, LIPA, ZMYND10, TMCC3, SIX1, ULBP2, RND3, MERTK, DOCK5, DSEL, SPTSSB, CLCN3, ITPR2, NT5DC2, BORCS5, LMTK2, CLU, SPRY1, TCEANC, ETFDH, TMEM41B, MT1H, SPATA4, ZNF589, CNKSR2, CPNE4, PNRC1, FRK, KCNJ8, SCIN, QNG1, FRRS1L, KDR, ELAVL3, TXNDC16, SUSD4, NMNAT2, PEX2, ADAM22, PIP5K1B, SPICE1, SLC40A1, CPED1, GPR160, AGAP2, CDCA7L, SEMA6A, ATP6V1C2, PDGFRL, BCHE, CPM, PCDH10, SCN9A, TEX15, AZGP1, CITED2, RAP2B, MGAT4A, CALCOCO1, SDCBP, LRRC28, EPB41L4B, FAM89B, PAQR5, ST8SIA4, TNFRSF9, TAF4B, RAET1G, KDM1B, NELL2, EFNA3, KITLG, ASXL3, SERPINI1, ANOS1, FAM171B, GLB1L2, KCNN1, SMIM8, EFHC1, ARG2, CTSV, CRABP2, HSPA2, RADX, SMIM10, NFATC2, LRP2, NR5A2, ACER2, AHNAK2, POGLUT2, TTLL6, CHGB, SOX4, SH3BGRL2, MMP12, MEF2C, TMEM92, SFR1, PLPPR4, RIIAD1, PLAT, RNF24, TSPYL2, CHRNA5, KCNE1, ITM2C, CYSTM1, ACVR1C, IFNAR2, TEX9, KCNH5, RNF128, NDFIP2, GCLC, RGS4, PIGM, GRK3, FAM111B, IGF2, MUC3A, ZNF143, STXBP5L, PACC1, VPS13A, CXCR4, FLRT3, EPHA4, ITPR1, ATP1B1, FZD4, OPN3, YAE1, VWA5A, CHML, TFPI2, ABCG1, CD22, PPM1J, TCEAL2, MT1X, CKMT1A, ACTBL2, ACSM3, SLITRK3, GPR155, UBE3D, BCL2L11, CCDC112, NPAT, BMERB1, PLEK2, BEST1, AMBN, CDON, MMP10, YPEL3, STMN2, LAMP3, ALDOC, RGS2, CA2, SSX1, GNG4, GPX3, CKMT1B, CFAP69, NGFR, EFNB1, FAM3C, TRPV4, FPGT, TNFRSF19, RAPGEF5, CYP2S1, LIFR, BCOR, KIAA0319, ACAA2, OLFM1, TMEM260, ESRRG, BCL11A, NEUROD1, C3AR1, MAP2K6, TIFA, RAB39A, PLA2G4A, SYNPO2, AGTPBP1, POU3F2, GPR63, MAGEC1, CPEB3, SORBS1, FRRS1, NLK, STIM2, NME5, HBA1, LGMN, SLC46A3, C12orf60, SYT14, DNAJC12, SPANXC, PLS1, IL1A, F2RL2, PARD6B, C9orf43, PHYHIPL, FAM234B, SRXN1, FBXL13, PSD3, WDR19, JARID2, SPRY3, ADM, QTMAN, CCDC110, NCOA3, CXorf51A, DPYSL5, MAP1LC3B, GPRC5A, RAB33B, ATP6AP2, ADGRG7, PKIA, DENND2C, SLC16A10, STAT4, TMEM14A, LCP1, ELOVL4, TNIK, PAQR3, MARCHF3, GCH1, KIDINS220, LRRC23, CREG1, FAM53C, SLC66A3, SLC36A1, EGLN3, CDKN1A, CCDC181, GCOM1, CXADR, SLITRK6, NMUR2, PLEKHB1, SGTB, DNAH11, CYP2U1, MGST1, TEC, ELMOD1, PLA2G12A, TBC1D7, CCND2, GET1, NDNF, ARL6, SDHAF3, IFT88, SERPINE2, PCDH19, TMEM170B, SPINK2, TSPAN33, C11orf65, KIAA0513, PAG1, DYNLL2, IER3, IFTAP, TMEM179B, KIT, CACNA1G, MT1A, SGK1, NFKBIZ, SPANXA2, LRP1, INTS13, METTL23, ENTPD2, GEMIN8, SLFN13, TRAPPC2, TMEM107, PIP4K2A, ATP1A3, SLC25A27, ROPN1B, FILIP1L, PIK3R3, RAB3IP, STEAP1, NPNT, DNAI3, NEK1, FGF13, GSTA4, S100B, LANCL3, ARL4A, PCDH9, GPR137C, BBS10, SLC44A3, HMCN1, LIPH, KCNH7, PCSK1, DUSP1, SLC29A4, CRABP1, APMAP, TIMP3, TMEM59L, ZFP36, PIGH, PEG10, CCNYL1, TLR10, SRD5A3, DAPL1, ATP2B1, HVCN1, NXPH4, NFASC, CCDC39, AZIN2, RUNDC3B, H1-0, SLFN11, SMIM10L2B, RCN3, CHCHD7, UGT8, TIPARP, KCNQ2, ASTN2, PAIP2B, SSX2B, MEIS3, ELOVL2, SSBP2, FKBP7, EIF4EBP2, STC1, SEMA6C, C1QL1, PPP3CA, KCNC3, IGFBP3, SMIM14, MAML3, AMN1, LACC1, TMEM144, ADRB2, ULBP1, CFAP57, ROBO1, ZNF483, IL1B, FMN1, ATP8B1, TTBK1, GFOD1, WDR5B, BEX1, A4GALT, TMEM108, SPANXA1, CLDN1, PPP2R5A, ROPN1L, CD83, DNER, IFT22, SLC35D4, RAPGEF2, SGIP1, ATG4C, ATP6V0A1, DLC1, LEKR1, MAPRE3, CHAC2, RELL1
Column: 41419_2020_2586_MOESM11_ESM.xlsx-DMSO-JOC1_UP-geneSymbol
Caption: With the aim of further characterizing the difference on the efficacy of JOC**1**  Table 1

Genes (588): VCAN, NEMP1, H2AC15, PRSS12, FAABTP, PLEKHS1, CDC25C, NFIC, H3C2, ACYP2, BUB1B, MLST8, GALNT7, TRA2A, CENPN, DNAJB12, STS, SKA3, KIF20B, CACNA2D1, ZNF805, TAS2R13, LMO7, MED24, SPDYA, EEF1B2, SYDE1, ANLN, TYW3, FHL2, ATG4D, IFITM3, SACK1D, YBX3, MCRS1, HMGB2, PAIP1, RCAN2, SLC25A24, POLQ, ALG8, ITGA3, MYOF, CENPW, FBXO32, TDRD3, GTF2IRD2, ZNF43, H3C8, HMGCS1, BID, MZT2B, ZNF358, KAT2B, BCL2L1, MRPS7, HJURP, SMAD3, NCAPG, CD109, RHOJ, HOXB7, ZYX, NRG1, CKAP2, DNPH1, PDIK1L, TXNRD2, PPP2R3C, TRIP13, CHMP3, RAB27B, SPATS2L, MACROH2A2, LIN9, CCL2, KCNMB2, SHCBP1, ARSB, ZNF254, APEX1, CRTAP, ZMYND11, STMN1, ZFP64, MRPS15, HMGB3, NIPSNAP2, PLK1, FAM111A, TAS2R10, TNS3, BAZ1A, S100A16, LDLR, MANEA, IVNS1ABP, BMPR1B, GTSE1, NMI, TRAPPC13, LANCL2, NCAPG2, SLC16A14, NALCN, PTPRG, CENPH, USP5, BTBD6, H2AZ1, LRP8, SDC1, ATP5MC2, AURKB, NDUFB2, TAPBPL, PRR5L, SLC38A1, NUP88, PSMC3, HOXB3, HIGD2A, TTK, HINT1, PHF11, MXRA7, DIAPH3, CDK1, ACTB, H2AC11, EOGT, ARL2BP, C1QBP, UCKL1, ZC3H7B, DENND5B, CHEK1, DENND1B, NFKB1, CUL1, PTGFRN, YAP1, H2AC18, SBNO2, CCNB2, HOXB2, PBDC1, CERS2, CRHBP, MTMR1, PRC1, KCNJ16, NAV3, CDCA8, LASP1, CD34, BHLHE40, RAB34, INPPL1, ATXN10, RRM2, RBL1, CSF1, KCNIP3, HMGN2, NTRK2, GALNT5, H2AC19, HDGFL3, LYPD1, CDCA3, TSPAN9, PMF1, SCAF11, GNAS, IL7R, CFLAR, CDCA2, RBX1, CALD1, NDUFS6, CMPK1, FASN, H3C4, PQBP1, NFU1, JPH2, DDRGK1, SUMO3, PRDX2, ZNF85, HOXB9, CDO1, BDH1, DLAT, ATP13A2, LSAMP, H2AC16, PPP4R3A, NEK6, SUV39H1, ANK1, VPS35L, MMAB, PM20D2, HMMR, KCNMA1, SLC71A1, EMP3, CSDE1, NEIL3, CARD8, LSM14A, H4C13, GABPB2, TRIOBP, KIF23, MPDU1, CPA6, MFAP5, PLBD1, NCAPH, ATN1, NT5C3B, SDC2, HOMER2, H1-5, SUSD1, PATJ, BORA, LCTL, TACC3, PSMA7, NCSTN, AS3MT, NSDHL, FOXM1, POPDC3, PSPC1, SEMA3A, TOMM22, IL13RA1, NUDT3, NTRK3, CEP135, SCP2, CDC20, GEN1, PLEC, MRPL15, GLIPR1, KIF15, TRMU, IAH1, COL6A1, FAM163A, TTC27, ZFX, APOBEC3C, POPDC1, ZNF708, PPWD1, ARAF, NRIP1, ITGB4, SLC27A3, PDE1C, UFC1, PRH1, GAS6, SCG2, DEPDC1, KCNIP1, PRDM4, PSMB8, PPP1CB, KIFBP, EXOSC8, ADAM12, SORBS2, ABCC3, S100A6, ADI1, H2AC8, CATSPER3, TPM1, FBXO5, PGM1, PHF19, CENPE, EHD2, RAB11B, PDCL3, RHOBTB1, NUF2, ITGBL1, KIFC1, CNN2, JADE2, KNL1, FXN, TFDP1, CDC25B, CASP4, ALYREF, EPC1, STK39, LOXL1, FOSL1, LONRF2, PMP22, BRD8, HGSNAT, PRR4, NDC80, USP13, PCBD1, COG1, RCC2, PCYT2, RGS7, SERAC1, CCDC18, SCMH1, UBE2C, CYC1, TMEM126A, LIMA1, EPDR1, SMYD2, DCTD, DDX60, ZNF383, MKI67, GPC6, FAM169A, HMGXB4, TXNDC15, NTM, KIF20A, CYP51A1, TPGS2, PCNT, RIPOR2, MYO16, CLCF1, NUCKS1, IFIH1, H2AC17, TPX2, ACLY, KAT7, KIF2C, FSTL1, TRIM14, SAMD9L, TNFRSF1A, APOBEC3G, PATZ1, EPHA2, RASGRP3, TOM1L2, MYBL1, NQO1, DENND2A, NEXN, SASS6, UROD, DHX30, MSANTD3, PRRC2A, KPNA2, ANKLE2, AVEN, ANP32B, MCPH1, UBE2E1, SLIT3, CRTC3, SFXN5, SLC2A1, LPAR6, SYNC, ERMAP, CENPA, GOSR1, VOPP1, MARVELD2, SH3BGRL, CD63, FEZF1, PARP14, CENPV, SPAG7, ARHGAP31, MLLT11, MEPCE, PBLD, CAV1, CDK2AP1, LRRC41, FDPS, LTAP1, H4C3, SENP6, TNC, ZNF32, UBA7, CXCL14, ANAPC16, PKNOX1, MEST, CCND1, FANCD2, NCAPD2, AIMP1, ZNF107, LRR1, TLE5, PCBP2, SLC4A1AP, IRAK1, AJUBA, KIF4A, RSF1, FAR2, AURKA, WSB2, SPC25, RBM3, EFEMP1, NSMAF, H4C8, TCF25, ADGRL3, TGFB2, EPSTI1, H2AC21, SNX5, MX1, PCBD2, NDUFS5, GPATCH4, TBC1D9B, CLIP1, AXL, PTPA, NNT, PRICKLE1, EVA1A, KEAP1, RNF103-CHMP3, UTRN, TACO1, MVB12B, RHNO1, SET, TTC7B, FABP7, PRMT1, SON, NDST1, GRIK4, ASPM, TAF9B, RYR2, TSKU, MFN2, NDUFA9, HAS2, ZNF382, INTU, XAF1, MSRA, SGO1, TAPBP, SUCLG2, ACAT2, C12orf57, BUB1, ARHGAP11B, FGD1, CDCA5, TMLHE, CIT, H4C2, FLII, NAALADL2, VPS11, TRIM22, SERPINB8, GPM6A, EFEMP2, DDX59, MIX23, NUP35, COPZ2, CAPN2, ARHGEF39, TP53, GTF2I, H3C15, MIS18A, COL5A2, PTPN9, C6orf136, RTP4, PSTPIP2, ZNF532, ZNF25, ERAL1, CCNB1, TOR1A, VAV2, CENPL, CKS1B, TBX1, NDUFA6, SPAG5, HNRNPH3, CENPF, SLC25A43, TIMELESS, SLC35D1, BAG1, MAPKAPK5, CCDC43, GOT2, PARVA, CUX1, MICALL1, RACGAP1, R3HDM2, EXOSC10, SMARCB1, GTF3C6, DRC8, NSD1, RAN, FAIM, MYH9, MRPL9, FANCI, RUNX2, RAD51AP1, B3GLCT, PHTF1, HOXD10, BIRC5, H2BC12, ESPL1, SCRN1, MAN2A2, SEPHS1, MTA1, TOP2A, RRM1, SRI, GPI, ECPAS, LRRC2, CCNA2, IFIT3, MBNL3, MSN, CCDC59, SMC4, PRDX3, MAP3K20, APOBEC3B, H2BC11, ANGEL2, CIP2A, MID2, SH3D19, NFIX, C5orf34, COIL, PSMC6, EIF2D, GBP1, H4C5, PBK, CIZ1, ZNF76, CSE1L, SLF2, HNRNPH1
Column: 41419_2020_2586_MOESM11_ESM.xlsx-DMSO-JOC1_DOWN-geneSymbol
Caption: With the aim of further characterizing the difference on the efficacy of JOC**1**  Table 1

Genes (620): DLC1, FAM171B, RAB39B, PIK3R3, GCA, TMOD2, SLC46A3, TMTC3, ACSL3, EGLN3, CEP162, SLC7A3, AHR, BLID, ABCG2, ETFDH, SGTB, MGAT4A, TGM2, GRB14, ADGRV1, ARID4A, SEMA6A, CDCA7L, SPANXD, HMCN1, NELL2, GAP43, CDS1, SLC1A2, FXYD7, SLC16A12, BMAL1, MLLT3, PLD5, UGT8, TCEAL2, POU3F2, ANOS1, PPP4R4, HDAC3, HHIP, GABRB1, QNG1, SPTLC3, FBXO16, WDR19, IFTAP, UACA, TXNRD1, PLPPR1, RNF150, STMN2, PPM1L, DOCK4, PLA2G12A, ANKRD7, PARD6B, KCNC3, RNF128, GPC3, GPRC5A, SERPINE2, SLITRK1, SMIM10, GET1, TXNDC16, AGTPBP1, TMEM60, TEX15, LRP2, PCDH17, CDC14B, ELOVL2, NXT2, TC2N, PCDH19, RNF13, NPNT, PPP1R3C, RAB3B, ZNF215, TEX9, NFE2L3, TRMT9B, AMBN, CA3, ANKRD45, IER3, PAQR3, CD83, PIGF, DPYSL5, MSANTD4, PSAT1, SGK1, MARCHF3, JPH1, OGFRL1, A4GALT, NME7, NPTN, SND1, FAM89B, ZMYND10, MMP12, CYFIP2, KCNH7, SIK2, SLC25A27, CHRNA5, ALDOC, SFR1, MACIR, MAF, SOCS4, ENPP1, MGST1, SLC26A7, TSPYL2, SPRY3, CLDN10, ITPR2, BEX5, ADAMTS1, RAB33B, HEXB, LEKR1, BMP6, DENND4A, UGT3A2, DIRAS2, EPB41L4B, CLU, NREP, WDR17, FKBP7, ULBP2, CLCN3, PPM1J, PCSK1, TMEM131L, CLDN1, LCP1, FKBP14, H1-0, TBC1D7, GPR155, C1QL1, DGKB, OLFM1, ACVR2A, TPD52L1, SLC17A5, TEC, CDC42EP3, FPGT-TNNI3K, TSPAN33, ATP1B2, ST6GALNAC3, REEP6, CYB5R4, PROSER1, STC1, INAFM1, GABRQ, TXNL4B, DNAJC1, NGFR, PLA2G4A, REPS2, FN1, ETNPPL, FOXG1, PSD3, ZMAT4, CCDC82, TMTC2, FZD4, C1orf74, ST3GAL5, DPYD, TMEM47, SSX1, NMUR2, SLITRK3, ELOVL4, KDM1B, MAGEC1, YPEL3, MMD, LAMP3, SAT1, CPM, SHQ1, DNER, EFHB, INTS13, CXADR, CYB5R1, GCOM1, SLC7A8, TASP1, BCORL1, XPR1, SLC40A1, BPHL, SPRY1, APBA1, POLR2H, IQUB, CKMT1B, STK38, POLR1F, EFHC1, MEGF9, ACTBL2, MXI1, B3GNT2, ATP6V0A1, NMRK1, CDON, GRIA4, DIPK2A, CHGB, KDELR3, CYB5A, CYSTM1, NMNAT2, RADX, PAG1, SYT14, LIPH, DGKG, LRRC63, MFAP3L, POLR3G, TMEM107, CNKSR2, NT5DC2, RPS6KA3, BORCS5, DNAJC12, KCNE1, PCDH1, BIRC3, SDHAF3, CPNE4, TNIK, JARID2, ARG2, TNFRSF9, CDH6, KIF5A, PLAT, VPS13A, MERTK, COL14A1, SESN3, CACNB4, DMD, BMAL2, CD274, CCDC112, NME5, FILIP1L, PKIA, ARRDC4, CLN5, S100B, SLC2A3, CCNA1, ADRA1B, CRABP2, PPP3CA, SCIN, NRGN, SERPINI1, PCDH9, CCND2, STK38L, FGF13, CFAP69, ACAA2, TMEM144, KCNT2, DNAJB11, LMCD1, IGFBP3, ADGRG7, EXT1, SLC9A9, EID3, SGIP1, MICA, FEM1C, CCDC110, RASA4, SPANXB1, CLCN4, SYN1, NFASC, HEBP1, SLC2A14, TMEM108, SLFN11, DENND2C, DUSP1, SRD5A3, RAPGEF2, CDH9, DNAI3, FAM111B, ANKRD1, GNG4, CPEB3, ID1, PRKAR2B, TCP11L2, TSPAN13, EHD3, NDNF, CTSV, DSEL, NR6A1, NAP1L3, GDF11, RCN3, CACNA1G, PADI2, SPICE1, RAP2B, CCDC39, EDEM2, ATP2B1, C7orf57, PI4K2A, FAM241A, ABCG1, ACSM3, MAPRE3, RMND5A, DIRAS1, ULK4, UBL3, RFPL4AL1, RND3, GDPD1, PRKCG, ARL6, ATP6V1C2, SLC17A7, SAV1, FLRT3, PLEKHA5, SLFN13, EFNA3, LRAT, SNAP25, RAP2A, KIAA0319, CCDC181, CHCHD7, TSPAN7, LAMC1, NDFIP2, ACVR1C, SLC1A1, MSTN, AKR1B15, RAB3IP, S1PR1, NPAT, PLS1, OTULINL, CBR1, RAPGEF5, TTBK1, RFPL4A, MAP2, RAB29, PLPPR4, PPP1R21, GNPTAB, GEMIN8, BAMBI, ST8SIA4, CBX4, RUNDC3B, CMTM8, PPP2R5A, RALGAPA2, TMEM255A, GRIA2, CYP2R1, GPR63, P2RY1, NOL4, TTLL6, GNAI1, PTPN3, PIM1, IFT80, IGSF11, DIRAS3, KITLG, TMEM41B, CXCR4, CHAC2, GPR19, TIFA, MBOAT2, DCAF6, GLRX, KIT, MMP10, BCKDHB, HOATZ, SLC16A10, CEP19, PLAG1, TMEM35A, MTCL3, GPR160, SEMA5A, GALNT10, ENPP2, SH3BGR, GUCY1B1, PRDX1, BZW2, CHML, RAB6B, TIMP3, ATP1B1, ADGRL2, HPSE, CCN2, KDR, IQCN, EAF2, NXPH4, KCNH5, FRRS1, ROPN1L, CORO6, ATP8B1, STIM2, TBC1D8B, FAIM2, PTDSS1, RAB3A, GCH1, TNFSF18, LIG4, METTL23, FAM3C, FPGT, ROBO1, GRK3, RTBDN, KLF12, SPTSSB, MYO1D, ARL15, EXTL2, SDCBP, IFNAR2, PNP, IL31RA, TXNIP, MEF2C, ABRAXAS1, CXorf51A, GDAP1, ABCD2, PIGM, KCNH2, CYP2U1, LUM, LCA5L, HSPA2, DOCK5, FAM117B, SLC36A1, SPANXA2, ERMP1, RIDA, SLC12A2, TMEM170B, STXBP5L, CREG1, EREG, GNG2, RGS4, PIP4K2A, TMEM205, ELMOD1, AGAP2, IFT88, BBS10, CNTN1, VASH2, USP53, SKAP2, GGH, FRK, BBS9, LRP1, PELI1, RGS2, PAIP2B, CA2, BCHE, PODXL, EPHA3, RORB, GCLC, TBPL1, RGMA, CYP24A1, C12orf75, ADAM22, NLK, BMP2K, EPHA4, GRPR, VGLL3, FGD6, KCNAB2, PDE5A, LRRC49, CYP2S1, ARL4A, GABRA2, ZNF483, RNF24, PAPSS1, ALDH1A1, PEX2, RHEBL1, CCNYL1, BEX1, PPAT, STAT4, GARIN1B, GLCE, GSTA4, STX7, EFNB1, TMEM70, KCNQ2, TDRKH, IL18, TFPI2, P2RX7, BCL11A, GRAMD1C, POGLUT2, PCDH10, BMP4, DNM3, SLITRK6, LIPA, ITPR1, FLG, SRXN1, NEK1, TLR10, IQCH, SPANXA1, BASP1, IL1B, CPED1, NFIL3, ARMC2, ELAVL3, HMGN5, DIS3, IGF2, DYNLL2, B3GALT1, SPCS3, TMEM45A, SLBP, C12orf60, CKMT1A, PEG10, SCN9A, HERC5, SPANXC, CBR4, RGL1, MPP7, AZIN2, SUSD4, CA13, CITED2, PDGFRL, UNC13A, CALCRL, TIPARP, GBP5, ASTN2, MLF1, TAB3, SERTM1, LIFR, PHYHIPL, KLHL28, CCDC160, RIIAD1, PCLO, SIX1, SPINK2, SLC35D4, FAM234B, TMEM14A, SSBP2, APMAP
Column: 41419_2020_2586_MOESM11_ESM.xlsx-DMSO-SAHA_UP-geneSymbol
Caption: With the aim of further characterizing the difference on the efficacy of JOC**1**  Table 1

Genes (293): CDCA3, TOP2A, RRM2, H4C3, ACYP2, KCNMB2, MFAP5, H3C4, CCDC43, BIRC5, KEAP1, H4C5, MAN2A2, NFIC, H2BC12, RHOJ, CRHBP, ANAPC16, TXNRD2, ZNF107, KIF20A, HOXB7, PBK, H4C2, RTP4, CYC1, CFLAR, ESPL1, NUCKS1, VCAN, LOXL1, NSD1, H2BC18, PRDX3, ASPM, JPH2, MX1, TRIM22, FAIM, NTM, CCND1, H1-4, DNAJB12, SCG2, ARAF, H2AC19, R3HDM2, H2AC15, MACROH2A2, NDUFS6, RAD51AP1, VPS35L, NEIL3, SYDE1, H3C8, ARHGAP11B, H3C2, FOXM1, ZC3H7B, ATP5MC2, DIAPH3, C1QBP, FOSL1, SPAG5, ARL2BP, TAS2R13, IRAK1, KPNA2, FBXO32, FHL2, TPM1, NNT, IKZF4, MLST8, NFKB1, HMGB3, MCRS1, AURKA, NEXN, WSB2, PHF19, DNPH1, NQO1, PKNOX1, SLC16A14, CXCL14, HMGB2, CKS1B, PMF1, LIN9, COIL, MPDU1, FBXO5, TAS2R10, CIZ1, ZNF85, CENPF, SUSD1, APOBEC3G, GTSE1, TLE5, NEK6, PBDC1, FANCD2, PTRHD1, TK2, KIF15, NSMAF, MMAB, UBE2C, B3GALT6, ZNF43, CDK2AP1, PHF11, NCAPG2, APOBEC3C, MID2, COL6A1, IFITM3, NUDT3, PRRC2A, SUMO3, PRR4, SAMD9L, GALNT5, MYBL2, UFC1, RBM3, TSKU, SPC25, CCNB1, H2AC11, EIF2D, ARSB, H4C8, SACK1D, H2AC16, PRC1, CHEK1, SEPHS1, FEZF1, LIMA1, ZBTB8A, PSMB8, PBLD, B4GALT2, ZNF254, USE1, MRPL15, GAS6, HJURP, BDH1, DDX59, CDCA8, HOXB6, CCNA2, MCPH1, GTF2IRD2, CENPE, HIGD2A, ITGBL1, ARHGEF39, EVA1A, AJUBA, HSF2BP, FAM163A, FAM169A, GYG1, AS3MT, EMP3, TRIP13, SLC47A2, NCAPH, PLEKHS1, FXN, SHCBP1, SPDYA, HMGN2, SUV39H1, HNF4G, PTPRE, LANCL2, NCAPG, PARVA, STS, KAT7, CLCF1, NDUFB2, MKI67, CD109, ZDHHC4, TFDP1, ATG4D, PRMT1, PATZ1, LRRC41, SUCLG2, SERPINB8, H2AC8, ZNF532, TAPBPL, PLK1, ACAT2, EPC1, ARHGAP31, CDCA5, CDC25B, MEPCE, PCBD2, TXNDC15, GOSR1, AVEN, CARD8, H2BC11, TAF9B, H2AC21, RNH1, CENPA, ADI1, COMT, TTC7B, NIPSNAP2, TAPBP, LCTL, ATF7, CPA6, NAALADL2, MSRA, ABCC3, IL7R, CAV1, HAS2, TNFRSF12A, TOR1A, CENPV, BRD8, MICALL1, KCNIP3, RBX1, GABPB2, RUNX2, ECPAS, RHNO1, MED24, MZT2B, H3C15, AXL, AURKB, EOGT, GTF2I, CCNB2, CCL2, EFEMP2, TRMU, PLP2, GPATCH4, ALYREF, BTBD6, NUF2, TRIOBP, EPHA2, ANK1, VAV2, NDUFA6, TSPAN9, NMI, NRSN2, KRTCAP2, ATXN10, C12orf57, ZNF805, RIPOR2, SMARCB1, DENND2A, GTF3C6, H2AC18, APOBEC3B, GPM6A, UCKL1, IAH1, YAP1, ZFP64, PDIK1L, CIT, ERMAP, KIF2C, XAF1, CD34, TTC28, HGSNAT, KIF23, STMN1, CMPK1
Column: 41419_2020_2586_MOESM11_ESM.xlsx-DMSO-SAHA_DOWN-geneSymbol
Caption: With the aim of further characterizing the difference on the efficacy of JOC**1**  Table 1

Paper: PMC7265429
